Paper: PMC9015654
Gene lists read by software from the paper's tables and supplementary files (Rummagene). Names were converted to human gene symbols, whatever the organism studied; row order is not kept.

Column: fphar-13-831099.nxml--Target
Caption: which may compromise the efficacy of chemotherapy, and some miRs related are described in **Table 5**  MicroRNAs involved in DDP-chemoresistance of colorectal cancerHK2Not reportedWNT10bFOXO3SOX9TNKS2Bcl-2in vitro: HCT 116, LoVo, COLO 205, SW480 & SW620 cellsKLF12CCND1SOX30ATG7
Genes (9): TNKS2, SOX9, CCND1, ATG7, BCL2, KLF12, SOX30, HK2, FOXO3
